Source: Rummagene, which extracts columns of genes from supplementary tables. Genes are given as human symbols even where the study used another organism, and not in the table's order.

Genes (7): CACNA1C ERMAP GPM6A PTPRE RELN STOX2 VAV3
Column: ACEL-25-e70288-s002.pdf-0-MMRN1

Genes (1850): A2M AAK1 AAMDC AASS ABCA6 ABCB1 ABCC1 ABCC4 ABCG2 ABHD17B ABHD2 ABI1 ABI3BP ABL1 ABLIM1 ABLIM3 ABO ABR ACACB ACBD6 ACER3 ACSL3 ACSL4 ACSM1 ACSM3 ACTB ACTG1 ACTN1 ACTN4 ACTR3 ADAM10 ADAM15 ADAM19 ADAM9 ADAMTS1 ADAMTS12 ADAMTS6 ADAMTS9 ADAMTSL1 ADAR ADARB1 ADCY9 ADD1 ADD3 ADGRF5 ADGRG6 ADGRL2 ADGRL4 ADIPOR2 AEBP2 AFAP1 AFAP1L2 AFDN AFF1 AFF3 AFTPH AGFG2 AGO4 AGPAT3 AGPAT4 AGTPBP1 AHCTF1 AHI1 AIG1 AKAP12 AKT3 ALCAM ALDH7A1 ALPK1 ANGPT2 ANKDD1A ANKH ANKHD1 ANKLE2 ANKRD11 ANKRD28 ANKRD29 ANKRD6 ANKS1A ANKS1B ANKUB1 ANO10 ANO2 ANTXR2 ANXA2 ANXA4 ANXA5 AOPEP AP1S2 AP2A2 APBA2 APBB2 APLP2 APOL3 APOLD1 APP AR ARAP3 ARF1 ARGLU1 ARHGAP10 ARHGAP17 ARHGAP18 ARHGAP23 ARHGAP24 ARHGAP26 ARHGAP29 ARHGAP31 ARHGAP32 ARHGAP35 ARHGAP6 ARHGEF11 ARHGEF12 ARHGEF28 ARHGEF3 ARHGEF7 ARID1B ARID5B ARL15 ARL4A ARL8B ARMCX4 ARMH4 ARPC3 ARRB1 ARRDC3 ASAP1 ASAP2 ASH1L ATE1 ATF2 ATF6 ATF7IP ATL2 ATM ATOH8 ATOSA ATP11A ATP11B ATP13A3 ATP1A1 ATP1B3 ATP2B4 ATP2C1 ATP5F1E ATP5MC2 ATP6V0E1 ATP8A1 ATP9A ATR ATXN1 ATXN3 AUTS2 AVEN AZIN1 B2M B4GALT5 BACH1 BACH2 BAZ1A BCAM BCAP29 BCAR1 BCL2 BCL2L11 BCL7C BLCAP BMERB1 BMP2K BMP6 BMPR2 BMX BNC2 BRI3 BSG BST2 BTBD1 BTBD3 BTBD7 BTF3 BTG1 BTG2 BTNL9 C17orf67 C1orf21 C2CD2 C6orf141 C7 C9orf85 CA4 CAB39 CABIN1 CABLES1 CACHD1 CACNB2 CACUL1 CADPS2 CALCOCO2 CALCRL CALM1 CALM2 CALR CALU CAMK1D CAMK2D CAMKK2 CAMTA1 CANX CAPZA2 CAPZB CARD8 CARMIL1 CASD1 CASK CASP10 CASP4 CAST CATSPERB CAV1 CAV2 CAVIN1 CAVIN2 CBLB CC2D2B CCBE1 CCDC102B CCDC149 CCDC178 CCDC3 CCDC50 CCDC7 CCDC85A CCDC85B CCDC88A CCDC88C CCDC91 CCL21 CCM2 CCN2 CCND3 CCPG1 CCSER1 CCSER2 CD151 CD2AP CD302 CD34 CD36 CD46 CD59 CD63 CD74 CD81 CD9 CD93 CD99 CDC14B CDC37 CDC42 CDC42BPA CDC42BPB CDC42EP3 CDC42SE2 CDH11 CDH13 CDH5 CDIN1 CDK14 CDK17 CDK6 CDK8 CDKAL1 CDKL1 CDKL5 CDR2 CDS2 CDYL CDYL2 CEBPD CELF2 CELSR1 CEMIP2 CEP162 CEP170 CEP68 CEP85L CERS6 CERT1 CFAP54 CFH CFL1 CFLAR CGNL1 CHCHD3 CHD2 CHD7 CHIC2 CHN1 CHST11 CHST15 CHSY1 CHSY3 CLASP1 CLCN3 CLDN5 CLEC14A CLEC1A CLIC4 CLIP2 CLTC CLU CMIP CMTM7 CNKSR3 CNN3 CNOT6L CNST CNTNAP3 CNTNAP3B COA1 COBLL1 COL18A1 COL1A2 COL4A1 COL4A2 COL4A5 COL5A2 COLEC12 COMT CORO1C CPEB2 CPQ CPVL CRBN CREB5 CREBRF CREM CRIP2 CRK CRLF3 CRYBG3 CSGALNACT1 CSNK1A1 CSNK1G3 CSPP1 CST3 CTDSPL CTDSPL2 CTIF CTNNA1 CTNNA3 CTNNAL1 CTTNBP2 CTTNBP2NL CUL4A CUX1 CXCL12 CYB5B CYB5R3 CYBRD1 CYP20A1 CYREN CYRIA CYSTM1 CYTH1 CYTH3 CYYR1 DAAM1 DACH1 DAD1 DAP DAPK1 DAPK2 DCBLD2 DCC DCLK2 DDAH1 DDIT4 DDX3X DDX5 DDX60 DDX60L DEK DENND1A DENND2A DENND3 DENND4A DENND5B DEPP1 DEPTOR DGKE DGKH DGLUCY DHRS3 DHRSX DHX9 DIAPH2 DICER1 DIP2B DIP2C DIPK2B DISC1 DLC1 DLG1 DLG2 DLGAP4 DLL4 DMTF1 DNAAF9 DNAH14 DNAJC13 DNAJC3 DNAJC5 DNM3 DNMBP DOCK4 DOCK5 DOCK6 DOCK7 DOCK8 DOCK9 DPF3 DPH6 DPP4 DPP8 DPYD DPYSL3 DSP DST DSTN DTNBP1 DUSP1 DUSP11 DUSP16 DYNC1H1 DYNC1I1 DYNC1I2 DYNC1LI2 DYNC2H1 DYNC2I1 DYNLL1 DYRK1A DYSF EBF1 ECE1 ECHDC2 ECSCR EDEM3 EEF1A1 EEF1B2 EEF1G EEF2K EEPD1 EFCAB14 EFCC1 EFEMP1 EFNA1 EFNA5 EFNB2 EGFL7 EGFR EGLN1 EHD4 EIF1 EIF2AK4 EIF4A2 EIF4G2 ELAPOR2 ELF2 ELK3 ELK4 ELMO1 ELN EMCN EMID1 EML1 EMP2 ENAH ENG ENOSF1 ENPP2 ENSA ENTPD1 ENTREP1 ENY2 EPAS1 EPB41 EPB41L2 EPB41L4A EPHA4 EPHB1 EPS15 EPS15L1 ERBIN ERC1 ERICH1 ERRFI1 ESAM ESR2 ESYT2 ETS2 EXOC2 EXOC4 EXOC6 EXOC6B EXT1 F8 FABP4 FABP5 FAF1 FAM107B FAM110B FAM135A FAM13A FAM13C FAM171A1 FAM174B FAM219A FAM222B FAM3C FANCC FANCL FAR1 FAR2 FARP1 FAT4 FAU FAXDC2 FBH1 FBLN2 FBLN5 FBN1 FBXL2 FBXL7 FBXO21 FBXO28 FBXO31 FBXO34 FBXO7 FDPS FER FGD4 FGD6 FGF13 FGF2 FGFR1 FGGY FHIT FHL2 FILIP1 FKBP1A FKBP5 FLI1 FLNB FLRT2 FLT1 FLT4 FMNL2 FMNL3 FMO2 FN1 FNBP1 FNBP1L FNIP1 FNIP2 FOCAD FOS FOSB FOXJ3 FOXN2 FOXO1 FOXO3 FOXP2 FRMD3 FRMD4A FRMD4B FRMD6 FRY FRYL FSTL1 FTH1 FUT8 FYN GAB1 GAB2 GABARAPL1 GABBR1 GABPB1 GAK GALNT1 GALNT11 GALNT2 GAPDH GARRE1 GAS6 GAS7 GATA6 GATAD2A GCNT2 GFOD1 GIGYF2 GIMAP4 GIMAP7 GIMAP8 GIPC2 GIT2 GJA1 GJA4 GJA5 GLI3 GLIS3 GLS GMDS GNA12 GNA14 GNAI2 GNAI3 GNAQ GNAS GNAT3 GNB1 GNB4 GNG11 GNG12 GOLGA8A GOLGA8B GPATCH2 GPBP1 GPC6 GPCPD1 GPD2 GPHN GPIHBP1 GPM6A GPRC5B GRAPL GRB10 GREB1 GRK5 GSE1 GSN GTF2I GUCY1A1 GUK1 GULP1 GYPC H3-3A H3-3B HACE1 HBP1 HDAC7 HDAC9 HDGFL3 HECTD2 HECW2 HEG1 HELZ HERC2 HERPUD1 HGSNAT HIF1A HIF3A HINT1 HIPK2 HIPK3 HIVEP1 HIVEP2 HIVEP3 HLA-A HLA-B HLA-C HLA-DRA HLA-DRB1 HLA-E HLF HMBOX1 HMCN1 HMCN2 HNRNPK HNRNPLL HNRNPR HOMER2 HS3ST1 HS6ST1 HSD17B11 HSD17B12 HSDL2 HSP90B1 HSPB1 HSPD1 HTRA1 HYAL2 HYCC1 HYCC2 ICA1 ICAM2 ICE1 ID1 ID3 IFI16 IFI27 IFI44 IFI44L IFI6 IFITM2 IFITM3 IFNAR2 IFNGR1 IFT122 IFT43 IFT88 IGF1 IGF1R IGF2R IGFBP2 IGFBP3 IGFBP7 IKBKB IL33 IL3RA IL6ST IL7 ILK IMMP2L INPP4A INPP4B INPP5D INSR IPO11 IPO9 IQCK IQSEC1 IRF2BP2 ITGA5 ITGA6 ITGA9 ITGAV ITGB1 ITM2A ITM2B ITPKB ITPR1 ITPR2 ITPRID2 ITSN1 ITSN2 IVNS1ABP JAG1 JAK1 JAM2 JARID2 JAZF1 JCAD JMJD1C JMY JUN JUNB JUND JUP KALRN KANK2 KANK3 KANSL1L KANTR KAT2B KAT6A KAT6B KATNAL1 KAZN KBTBD11 KCND2 KCNIP1 KCNIP4 KCNN3 KCTD12 KCTD3 KDM4B KDM7A KDR KIAA0232 KIAA0825 KIAA1217 KIAA1328 KIAA1671 KIAA1958 KIF13A KIF13B KIF26B KIF2A KIFAP3 KLF12 KLF2 KLF3 KLF4 KLF6 KLF7 KLHL2 KLHL29 KLHL3 KLHL4 KLRD1 KPNA3 KPNA4 L3MBTL4 LAMA3 LAMA4 LAMB1 LAMC1 LAMP1 LAP3 LAPTM4A LAPTM4B LARGE1 LATS2 LAYN LCORL LDLRAD3 LEF1 LEPR LEPROT LGALS3 LGR4 LHFPL2 LHFPL6 LIFR LIMA1 LIMCH1 LIMD1 LIMK2 LIMS1 LIMS2 LMBR1 LMNA LMO2 LMO4 LNPEP LPAR6 LPCAT2 LPIN2 LPP LRBA LRCH1 LRCH2 LRIG1 LRMDA LRP5 LRP6 LRRC1 LRRC8C LRRFIP1 LTBP1 LUC7L3 LYN LYPLA1 LYST MACF1 MAF MAGI1 MAGI2 MAGI3 MAK MAML2 MAN1A1 MAN2A1 MAP1B MAP1LC3B MAP2 MAP3K1 MAP3K13 MAP3K3 MAP3K5 MAP4 MAP4K3 MAP4K4 MAP4K5 MAPK1 MAPK14 MAPK8 MAPRE2 MARCKS MARCKSL1 MARK1 MARK3 MAST4 MAX MBNL1 MBOAT2 MCC MCF2L MCL1 MCPH1 MCTP1 MCU MDFIC ME3 MECOM MED13L MEF2C MEIS2 MERTK MET MGAT4A MGAT5 MGLL MGP MICAL2 MICAL3 MICU1 MID1 MID2 MIGA1 MIS18BP1 MITF MLLT3 MLLT6 MLXIP MMP16 MMP28 MMRN1 MMRN2 MOSMO MPDZ MPHOSPH8 MPP7 MPRIP MRC1 MRPL1 MRPS6 MRTFB MSI2 MSRA MSRB3 MT-ATP6 MT-CO2 MT-ND1 MT-ND4 MT-ND5 MT2A MTERF4 MTHFD1L MTHFD2L MTM1 MTMR10 MTMR12 MTMR2 MTSS1 MTUS1 MVB12B MXD4 MYCT1 MYH10 MYL12A MYL12B MYL6 MYO10 MYO15B MYO1B MYO1D MYO1E MYO5A MYO5C MYO6 MYO9A MYOF MYRIP MYSM1 N4BP2L1 NAIP NAP1L4 NARF NASP NAV1 NAV2 NAV3 NBEAL1 NBPF15 NCALD NCK2 NCKAP1 NCOA1 NCOA7 NCOR2 NDEL1 NDFIP1 NDRG1 NECTIN3 NEDD9 NEMF NEO1 NEURL1B NFAT5 NFATC1 NFATC2 NFATC3 NFE2L2 NFIA NFKB1 NHS NHSL1 NID1 NINL NLGN4X NLK NLRC5 NLRP1 NME3 NNMT NNT NOD1 NOP58 NOS1AP NOSTRIN NOTCH1 NOTCH4 NOVA1 NOVA2 NPAS2 NPAS3 NPDC1 NPEPPS NPR3 NPTN NR2F1 NR2F2 NR3C2 NR4A1 NR5A2 NR6A1 NRG2 NRG3 NRIP1 NRP1 NRP2 NRXN3 NSRP1 NSUN6 NT5C2 NTAN1 NTN4 NUAK1 NUDT4 NUMB NXN OAF ODF2L OPTN OSBP OSBP2 OSBPL10 OSBPL1A OSBPL3 OSBPL5 OSBPL8 OSBPL9 OSMR OTULIN P3H2 P4HA1 PACSIN2 PAK2 PALD1 PALMD PAN3 PAPSS2 PAQR3 PARD3 PARD3B PARD6G PARP14 PARP9 PARVA PARVB PATJ PBX1 PBX3 PCCA PCDH11X PCDH17 PCED1B PCLO PCMTD1 PCMTD2 PCNX1 PCNX2 PCNX4 PCSK5 PCSK6 PDCD4 PDCD6IP PDE10A PDE1A PDE2A PDE3A PDE4B PDE4D PDE7A PDE7B PDE8A PDGFC PDGFD PDIA5 PDIA6 PDLIM3 PDLIM5 PDPN PDS5B PDXDC1 PDZD2 PDZRN3 PEAK1 PECAM1 PELI1 PELI2 PER1 PFKFB3 PGAP1 PGM5 PHACTR1 PHACTR2 PHACTR4 PHF20L1 PHLDB2 PHLPP1 PHTF2 PIAS1 PICALM PIEZO1 PIEZO2 PIGC PIK3C2A PIK3C2B PIK3CA PIK3CB PIK3R3 PIP4K2A PITPNC1 PKD2 PKHD1L1 PKN3 PKP4 PLA2G4C PLA2R1 PLCB1 PLCB4 PLCE1 PLCG2 PLCL1 PLCL2 PLCXD3 PLD1 PLEKHA5 PLEKHM3 PLK2 PLPP1 PLSCR1 PLSCR4 PLXDC2 PLXNA2 PLXND1 PMP22 PNISR PNRC1 PODXL POGZ POLR2J3 POMP PPA1 PPARG PPFIBP1 PPIA PPM1D PPM1H PPP1CB PPP1R12B PPP1R2 PPP1R21 PPP1R9A PPP2CB PPP2R2A PPP2R5A PPP3CA PPP4R1 PPP6R3 PRCP PRDM16 PRDM2 PRDX1 PRELID2 PREX2 PRICKLE2 PRKAA2 PRKAG2 PRKAR1A PRKAR1B PRKCA PRKCE PRKCH PRKCZ PRKD1 PRKG1 PRKN PRKX PROX1 PRR5L PRSS23 PRTG PSAP PSMD1 PSME4 PSMG4 PTAR1 PTBP3 PTGIS PTMA PTMS PTPN12 PTPN14 PTPN3 PTPRB PTPRE PTPRG PTPRM PTS PTTG1IP PUDP PXDN PXN QKI R3HDM2 RAB11A RAB11FIP1 RAB11FIP3 RAB18 RAB21 RAB2A RAB31 RAB8B RABGAP1 RABGEF1 RAC1 RAD51B RAI14 RALA RALB RALGAPA2 RALGPS2 RAMP2 RANBP17 RAP1A RAP1B RAP1GDS1 RAPGEF1 RAPGEF2 RAPGEF4 RAPGEF5 RAPH1 RASAL2 RASGEF1B RASGRF2 RASGRP3 RASIP1 RASSF3 RASSF9 RBM39 RBMS1 RBMS2 RBMS3 RBP1 RBPMS RCAN2 RCOR1 RCSD1 RDX RECK REEP1 REEP3 REEP5 REL RELL1 RELN REPS2 RERE RESF1 REV3L REXO2 RFC1 RFC3 RFTN1 RFTN2 RFX3 RGL1 RGS12 RGS3 RHOA RHOB RHOBTB3 RHOJ RICTOR RIGI RIN2 RIPOR2 RNASE1 RND3 RNF11 RNF115 RNF130 RNF144B RNF149 RNF152 RNF169 RNF19A RNF217 ROBO1 ROBO4 ROCK2 ROR1 ROR2 RORA RP1 RPGR RPH3AL RPL10 RPL10A RPL11 RPL12 RPL13 RPL13A RPL14 RPL15 RPL17 RPL18 RPL18A RPL19 RPL21 RPL23 RPL23A RPL26 RPL27 RPL28 RPL29 RPL30 RPL32 RPL34 RPL35 RPL35A RPL36 RPL37 RPL37A RPL4 RPL41 RPL7A RPL8 RPL9 RPLP0 RPLP1 RPLP2 RPRD1A RPS10 RPS11 RPS12 RPS13 RPS14 RPS15A RPS16 RPS18 RPS19 RPS20 RPS21 RPS24 RPS25 RPS27 RPS27A RPS28 RPS29 RPS3A RPS5 RPS6 RPS6KA2 RPS6KA5 RPS7 RPS8 RPS9 RPSA RREB1 RSU1 RTN3 RTN4 RUNDC3B RXFP1 RYR2 S100A10 S100A6 SAMD12 SAMD4A SARAF SASH1 SBF2 SCARB1 SCARB2 SCLT1 SCML1 SCN3A SCN3B SCN9A SCYL2 SDCBP SDK1 SEC14L1 SECISBP2 SELENOP SELENOW SEM1 SEMA3A SEMA3D SEMA3G SEMA6A SENP7 SEPTIN7 SERBP1 SERF2 SERINC3 SERINC5 SERPINB6 SESN1 SESN3 SESTD1 SETBP1 SETD3 SFMBT2 SFT2D2 SGCE SGIP1 SGK3 SGMS1 SH2B3 SH2D3C SH3BGRL2 SH3BP4 SH3BP5 SH3D19 SH3GLB1 SH3KBP1 SH3PXD2A SH3PXD2B SH3RF1 SH3RF2 SH3RF3 SHE SHOC2 SHROOM4 SIK2 SIK3 SIMC1 SIPA1L2 SIPA1L3 SKAP2 SKIL SLC12A2 SLC12A6 SLC1A1 SLC22A23 SLC23A2 SLC25A13 SLC25A27 SLC26A3 SLC2A3 SLC30A7 SLC35D4 SLC38A1 SLC38A2 SLC39A10 SLC40A1 SLC44A1 SLC44A2 SLC4A7 SLC5A4 SLC60A2 SLC7A1 SLC9A9 SLCO2B1 SLCO3A1 SLF2 SMAD1 SMAD5 SMAD9 SMAP1 SMARCA1 SMCHD1 SMG6 SMOC1 SMYD2 SNCA SNCAIP SNED1 SNTB2 SNTG2 SNX13 SNX2 SNX25 SNX29 SNX9 SOCS2 SOD2 SON SORBS1 SORBS2 SORT1 SOX13 SOX4 SOX5 SOX6 SP100 SP110 SPARC SPARCL1 SPATA13 SPATA6L SPATS2 SPATS2L SPC25 SPCS2 SPECC1 SPIDR SPIRE1 SPOCK1 SPPL2A SPRED1 SPRED2 SPRY1 SPTAN1 SPTBN1 SPTLC2 SQSTM1 SRGAP1 SRGAP2 SRGAP2B SRGAP2C SRGAP3 SRGN SRP14 SRPK2 SRSF5 SRSF7 SSBP2 SSBP3 SSH1 SSH2 ST13 ST3GAL1 ST3GAL6 ST6GAL1 ST6GALNAC3 STAB2 STAG1 STARD13 STARD9 STAT1 STAU1 STAU2 STC1 STIM2 STK10 STK3 STK32B STK38L STK39 STMN1 STOM STON2 STOX2 STRN STRN3 STT3B STX12 STX7 STXBP1 SUB1 SULF1 SULF2 SULT1B1 SUMO2 SUPT3H SVIL SWAP70 SWT1 SYN3 SYNE1 SYNE2 SYNJ2 SYNPO2 SYT1 SYTL4 TACC1 TACR1 TAF1 TAF15 TAF1D TAF3 TAGLN2 TANC1 TANC2 TANK TAOK1 TAOK3 TAPBP TBC1D1 TBC1D12 TBC1D22B TBC1D4 TBC1D5 TBC1D8 TBC1D9 TBCD TBL1XR1 TBX1 TC2N TCF25 TCF7L1 TDRP TEAD1 TEK TENM4 TERF2IP TET2 TFF3 TFPI TGFB2 TGFBR2 TGFBR3 TGM2 TGOLN2 THSD4 THSD7A THUMPD1 TIAM1 TIAM2 TIE1 TIMP1 TIMP2 TIMP3 TLE1 TLE4 TLK1 TLL1 TLN2 TM4SF1 TM4SF18 TM6SF1 TM7SF3 TMBIM4 TMBIM6 TMCC1 TMCC3 TMED10 TMEM117 TMEM123 TMEM131L TMEM135 TMEM140 TMEM14B TMEM181 TMEM245 TMEM50A TMEM59 TMEM65 TMEM87B TMLHE TMOD1 TMOD2 TMSB10 TMSB4X TMTC1 TMTC2 TNFRSF1B TNFSF10 TNPO1 TNRC6C TNS1 TNS2 TNS3 TNXB TOMM7 TOX TOX2 TPCN1 TPD52L1 TPK1 TPM1 TPM3 TPM4 TPP2 TPST1 TPST2 TRA2B TRAK1 TRAPPC10 TRAPPC9 TRIM13 TRIM2 TRIM22 TRIM24 TRIM33 TRIM56 TRIOBP TRIQK TRMT9B TRPC1 TRPS1 TSC22D1 TSC22D2 TSC22D3 TSHZ1 TSHZ2 TSHZ3 TSPAN14 TSPAN18 TSPAN2 TSPAN5 TSPAN7 TSPAN9 TTC28 TTC7B TTLL5 TTN TUBA1A TUBB TUBB6 TULP4 TUSC3 TUT4 TUT7 TXNIP TXNRD1 UACA UBA52 UBA6 UBAP2 UBB UBC UBE2E1 UBE2E2 UBE2E3 UBE2H UBE2J1 UBE4B UBL3 UBR2 UBR4 UGGT2 UGP2 UHRF2 ULK4 UNC5B USP12 USP13 USP24 USP25 USP31 USP33 USP48 USP54 USP6NL USP9X UTRN UVRAG VASH1 VAV3 VEGFC VGLL4 VIM VKORC1L1 VOPP1 VPS13A VPS37B VPS8 VSTM4 VWF WARS1 WASF3 WASHC4 WASL WDFY1 WDFY2 WDFY3 WDPCP WDR11 WDR26 WDR45B WFS1 WIPF1 WIPF2 WLS WNK1 WNT2B WSB1 WT1 WWC2 WWC3 WWP1 XAF1 XIAP XRRA1 XXYLT1 YAP1 YBX3 YES1 YWHAB YWHAQ YWHAZ ZBTB16 ZBTB20 ZBTB38 ZC2HC1A ZC3H12C ZC3H6 ZCCHC7 ZDHHC14 ZDHHC17 ZDHHC20 ZDHHC21 ZEB1 ZFAND3 ZFHX3 ZFP36L1 ZFPM2 ZFYVE16 ZFYVE9 ZHX2 ZHX3 ZMYND8 ZNF160 ZNF254 ZNF33B ZNF366 ZNF385D ZNF407 ZNF423 ZNF438 ZNF462 ZNF521 ZNF565 ZNF608 ZNF704 ZNF706 ZNF708 ZNRF1 ZNRF3 ZSWIM5 ZSWIM6 ZXDC
Column: ACEL-25-e70288-s004.xlsx-snRNA-seq_of_EDC-gene

Genes (891): ABL1 ABLIM1 ACACA ACAP2 ACSL4 ACSM3 ACTA2 ACTB ACTG1 ACTN1 ACTN4 ADAM10 ADAMTS1 ADAMTS2 ADCY9 ADD1 ADGRL2 AEBP1 AEBP2 AFDN AFF1 AGFG1 AGO2 AGO3 AHCTF1 AHCYL1 AHCYL2 AHNAK AK3 AKT3 ALDH7A1 AMBRA1 AMMECR1 ANAPC16 ANKRD10 ANKRD11 ANKRD12 ANKRD17 ANKRD28 ANKRD44 ANTXR2 ANXA5 AOPEP AP3S1 APBB2 APLP2 APOC1 APOE APOO APP APPBP2 ARHGAP10 ARHGAP21 ARHGAP5 ARHGAP6 ARHGEF12 ARHGEF7 ARID1B ARID4B ARID5B ARL15 ARMC9 ARPC2 ASAP1 ASAP2 ASCC3 ASH1L ATAD2B ATF2 ATOSA ATP11B ATP11C ATP13A3 ATP2A2 ATP2C1 ATRX ATXN10 ATXN2 B2M B4GALT5 BAIAP2L1 BANP BAZ1B BAZ2B BBX BCAT1 BCKDHB BCL6 BCLAF1 BDP1 BEX3 BICC1 BLTP1 BMPR1A BMPR1B BNC2 BNIP3L BRAF BRD10 BRD4 BRWD1 BSDC1 BST2 BTBD7 BTRC C11orf58 C11orf96 C1R C1RL C1S C1orf21 C3 CAB39 CACNA2D1 CACNA2D3 CACNB2 CADPS2 CALD1 CAMK2D CAMKMT CAMSAP2 CANX CAPZB CARMIL1 CASK CAST CBFB CBLB CCDC50 CCDC91 CCNI CCNY CCT4 CD63 CD81 CDC27 CDC42BPA CDC42BPB CDK14 CDKAL1 CEBPB CEBPD CELF1 CELF2 CEP170 CEP290 CEP350 CERS6 CERT1 CFH CHCHD2 CHCHD3 CHL1 CHORDC1 CHST15 CLASP1 CLOCK CLSTN2 CLTC CMYA5 CNN3 CNOT2 CNOT4 CNOT6L CNTN1 COG5 COL18A1 COL1A1 COL1A2 COL3A1 COL4A1 COL4A2 COL5A2 COL6A1 COL6A2 COMMD10 COP1 CPED1 CPSF6 CRADD CREBBP CREBRF CRISPLD2 CSDE1 CSNK1A1 CST3 CTBP2 CTNNB1 CTTN CUL1 CUX1 CYBRD1 CYP11A1 DAAM1 DCAF10 DCAF5 DCN DCUN1D4 DDIT4 DDR2 DDX10 DDX6 DENND1A DENND2B DENND4A DENND5A DGKD DHFR DHRSX DIAPH2 DICER1 DIP2B DLG1 DLGAP1 DMD DNAAF9 DNAJA1 DNAJB1 DNAJB6 DNAJC1 DOCK10 DYM DYNC1H1 DYNC1I2 DYRK1A EBF1 ECPAS EEA1 EEF1D EEF2 EFEMP1 EFR3A EHBP1 EIF1AX EIF2AK2 EIF3A EIF3E EIF3H EIF4A2 EIF4G3 ELF1 ELF2 ELOVL5 EMSY ENAH ENG ENSA EP300 EP400 EPS8 ERBIN ERC1 ERGIC1 ETNK1 ETV6 EVA1C FAF1 FAM120A FAM135A FAM13B FAR1 FBXO21 FBXO42 FBXW7 FCHO2 FDX1 FER FGF7 FGFR1 FGFR1OP2 FHIT FIGN FKBP5 FLRT2 FNBP1 FNDC3A FNDC3B FOXO1 FOXO3 FOXP1 FOXP2 FSTL1 FTH1 FTL FTO FUBP1 FXR1 G3BP1 GAPDH GASK1B GBE1 GIGYF2 GJA1 GLG1 GLIS3 GLS GLUL GNA12 GNAQ GNAS GNB1 GNG12 GOLGA4 GOLM2 GPATCH8 GPBP1 GPBP1L1 GPHN GRAMD2B GREB1 GREB1L GRK5 GSK3B GSN GTF2I H2AC6 H3-3B HBB HDAC4 HELZ HERC2 HERC4 HIBCH HIF1A HIVEP1 HIVEP2 HLA-A HNRNPD HNRNPK HP1BP3 HS3ST1 HS6ST2 HSD17B12 HSP90AA1 HSP90AB1 HSP90B1 HSPA12A HSPA1A HSPA1B HSPA4 HSPB1 HSPD1 HSPH1 HTRA1 HUWE1 IFITM3 IGFBP4 IGFBP5 IGFBP7 IL6ST IMMP2L INO80D INSR INTS6 IRS1 ITCH ITGAV ITGB1 ITPR1 ITPR2 ITSN2 JAK2 JAM3 JAZF1 KANK1 KANSL1 KAT6A KCND2 KCNT2 KDM2A KDM4C KDM5A KHDRBS1 KIAA0232 KIAA1958 KIF13A KIF5B KIFAP3 KLF6 KLHL24 KMT2A KMT2C KPNA1 KTN1 LAMA2 LAMB1 LAPTM4A LARGE1 LARP1 LARP4 LCORL LDLRAD3 LEMD3 LGALS1 LIFR LIMS1 LINGO1 LONRF2 LPIN1 LPP LRP1 LRP4 LRPPRC LRRC37A3 LSAMP LSM14A LTBP4 LUM MACF1 MAGI1 MAGI3 MAMDC2 MAN1A1 MAN1A2 MAN2A1 MAP2K4 MAP2K5 MAP3K20 MAP3K4 MAP3K5 MAP4K3 MAP4K5 MAPK1 MAPK10 MAPKAP1 MARCHF6 MARCHF7 MARK3 MBNL1 MBNL2 MCC MCU MED13 MED13L MEIS1 MIB1 MID1 MIER1 MIPOL1 MITF MKLN1 MON2 MORC3 MORF4L2 MPDZ MPRIP MPZL1 MRPS6 MRTFA MSRB3 MT-ATP6 MT-CO1 MT-CO2 MT-CO3 MT-CYB MT-ND1 MT-ND2 MT-ND3 MT-ND4 MT-ND4L MT-ND5 MTDH MTMR3 MTX2 MYH9 MYL6 MYL9 MYO1E MYO9A N4BP2L2 NAA16 NAA50 NAP1L1 NAP1L4 NAV3 NBAS NBEAL1 NBL1 NCAM1 NCKAP1 NCOA1 NCOA2 NDRG1 NDUFAF2 NECTIN3 NEGR1 NEK7 NEO1 NF1 NFAT5 NFATC3 NFIA NFIC NFIX NFKB1 NID1 NIPBL NLGN1 NLGN4X NOP58 NOVA1 NPEPPS NR2C2 NR2F2 NRDC NRF1 NUCKS1 NUDT4 NUFIP2 NUP153 NXN OCIAD1 OGA OOEP OPA1 OSBPL8 OSBPL9 OSMR P4HA1 PABIR3 PACS1 PAPOLA PAPSS2 PARD3 PARD3B PARG PARVA PATJ PAWR PBX1 PBX3 PCBP2 PCGF5 PCNX1 PDE7B PDGFD PDK4 PDLIM5 PDS5A PDS5B PDZRN4 PEBP1 PHC3 PHF20L1 PHIP PI4KA PIAS1 PICALM PIK3CA PIK3R1 PIP5K1A PITPNB PKD2 PKDCC PKP4 PLA2G5 PLAGL1 PLCG2 PLCL1 PLEKHA5 PLEKHA7 PLOD2 PLSCR4 PLXNA4 PNISR PNRC1 PODN POU2F1 PPA2 PPARG PPM1B PPM1K PPP2R2A PPP2R5E PPP3CA PPP4R2 PPP6R3 PRDM6 PRELID2 PRICKLE2 PRIM2 PRKAR1A PRKAR2A PRKCA PRKD1 PRKDC PRKG1 PRPS2 PRRC2B PRRC2C PSAP PSD3 PSPC1 PTGES3 PTGIS PTMS PTPN12 PTPN13 PTPN14 PTPRD PTPRG PTPRK PTPRM PUM1 PUM2 PWWP3B QKI QSER1 QSOX1 RAB10 RAB1A RAB28 RAB2A RAB31 RAB3GAP1 RAC1 RACK1 RAD21 RAD23B RAD51B RAF1 RALGAPA1 RALGPS2 RANBP9 RAP1A RAP1GDS1 RASAL2 RASGEF1B RASSF8 RB1CC1 RBBP6 RBM26 RBM5 RBMS1 RBP1 RBPJ RBPMS RC3H1 RERG RESF1 REV3L RFTN1 RFX3 RHOA RHOBTB3 RIF1 RLF RNF145 RNF150 RNF216 RNGTT ROCK1 ROCK2 RSBN1L RSF1 RSU1 RTN4 RYBP RYR2 S100A6 SAMHD1 SCAF11 SCAF8 SCARB2 SDK1 SEC23A SEC24B SEC24D SEC62 SELENOP SEM1 SENP6 SEPTIN11 SEPTIN7 SERF2 SERPING1 SERPINH1 SESN1 SESN3 SETBP1 SETD2 SETD5 SFSWAP SFT2D2 SGK1 SGMS1 SH3BP5 SH3PXD2A SH3PXD2B SH3RF1 SHOC2 SIK3 SIMC1 SKIC3 SLC12A2 SLC24A3 SLC25A17 SLC25A37 SLC26A3 SLC38A2 SLC40A1 SLC4A7 SLC7A2 SLIT3 SLTM SMAD2 SMAD5 SMARCA1 SMC5 SMG1 SMOC2 SMURF1 SNAP23 SND1 SNX13 SNX3 SNX9 SOCS5 SORBS1 SOS1 SOX5 SPARC SPART SPATS2L SPEN SPIRE1 SPTBN1 SQSTM1 SREBF2 SRGAP1 SRP14 SRPK2 ST13 ST3GAL4 ST7 STAG1 STAR STAT3 STAT5B STIM1 STIP1 STK3 STRN3 STT3B STX18 SUZ12 SYNE2 SYNPO2 TAB2 TACC1 TAF1 TAF15 TAF3 TAFA2 TAGLN TANK TAOK1 TAOK3 TASOR TASOR2 TAX1BP1 TBC1D15 TBC1D2B TBC1D5 TBCA TBCK TCAF1 TCEAL4 TCEAL9 TCF12 TCF7L2 TEAD1 TENT4B TENT5A TGFBR3 THOC2 TIAM2 TIMP1 TJP1 TLK2 TMBIM6 TMED10 TMEM165 TMEM245 TMOD1 TMSB10 TMSB4X TMTC1 TNKS TOM1L2 TOP1 TPT1 TRA2A TRHDE TRIO TRIP11 TRPC4AP TRPM7 TSC22D1 TSHZ1 TSHZ3 TTC14 TTC17 TTC28 TULP3 TULP4 TUSC3 TWIST2 TXNIP TXNRD1 TYW1 UBA2 UBA52 UBC UBE2B UBE2D2 UBE2D3 UBE2E2 UBE2K UBE2R2 UBE3A UBE3C UBL3 UBN2 UBR3 UGGT2 UHRF2 UNC5C USO1 USP15 USP24 USP25 USP32 USP33 USP34 USP47 UST VAPA VCL VEZT VIM VMP1 VPS13B VPS13D VPS54 VTI1A WAC WASHC4 WASL WDFY2 WDFY3 WDR26 WIPF3 WNK1 WWC2 WWC3 WWOX XPO1 XPO5 XPR1 XRN2 YAP1 YLPM1 YTHDC2 ZBTB16 ZBTB20 ZBTB44 ZC3H13 ZCCHC7 ZDHHC21 ZEB1 ZFAND3 ZFAND6 ZFC3H1 ZFP36L1 ZFP36L2 ZFPM2 ZFR ZHX2 ZMYM4 ZMYND11 ZNF292 ZNF407 ZNF451 ZNF462 ZNF516 ZNF638 ZNF652 ZNF83 ZNF90 ZRANB1
Column: ACEL-25-e70288-s001.xlsx-Young_vs_Prepub_up_DEG-SC_DCN

Genes (1279): AAK1 AATF ABCA5 ABCD3 ABCD4 ABHD2 ABHD6 ACER3 ACIN1 ACO1 ACSL4 ACSM3 ACSS1 ACSS2 ACTB ACTG1 ACTR3 ACVR1 ADAM10 ADAM32 ADAM9 ADAMTS6 ADGRL2 ADIPOR2 ADM ADSS2 AFDN AFF1 AFF2 AFF4 AFTPH AGFG1 AGL AGPAT5 AHCYL2 AHSA1 AK3 AK4 AKAP7 AKAP9 ALCAM ALDH18A1 AMBRA1 AMFR AMH AMMECR1 ANAPC1 ANAPC10 ANAPC16 ANK3 ANKRD10 ANKRD11 ANKRD12 ANKRD17 ANKRD28 ANKRD52 ANKRD55 ANP32A ANTXR1 ANXA2 ANXA5 ANXA6 AOPEP AP3B1 AP3S1 AP4E1 APBB2 APLF APLP2 APOC1 APOE APOO APP APPL2 ARHGAP12 ARHGAP17 ARHGAP18 ARHGAP21 ARHGAP28 ARHGAP42 ARHGAP5 ARHGEF12 ARHGEF28 ARHGEF6 ARHGEF9 ARID1A ARID1B ARID4A ARID5B ARIH2 ARL15 ARL17B ARL6IP4 ARL8B ARPC5 ARPP19 ASAP1 ASCC3 ATG2B ATN1 ATOSA ATP10D ATP11A ATP11B ATP13A3 ATP2A2 ATP2C1 ATP5F1C ATP5F1E ATP5MC2 ATP5MG ATP6V0E1 ATP6V1C1 ATP6V1H ATP8A1 ATR ATRN ATRNL1 ATRX ATXN1 ATXN7L1 AUTS2 B4GALT5 BABAM2 BACE2 BAG3 BAIAP2L1 BANP BASP1 BAZ2A BAZ2B BBX BCKDHB BCL11A BDP1 BEX3 BIRC2 BLTP1 BLTP3A BMP2K BMPR1B BNIP3 BNIP3L BPNT2 BRD2 BRD4 BRWD1 BRWD3 BSG BTBD3 BTBD9 BTRC BUB1 C11orf96 C1orf141 CAB39 CACNA1D CACNA2D1 CACNB4 CACUL1 CADM1 CAMK2D CAMSAP2 CAMTA1 CANX CAP2 CAPZB CARHSP1 CARMIL1 CASD1 CASR CASTOR2 CAVIN1 CBFB CCDC200 CCDC6 CCDC69 CCDC90B CCDC91 CCDC92 CCN5 CCND2 CCNI CCT2 CCT3 CCT4 CCT5 CCT6A CD2AP CD47 CD99 CDC27 CDC42SE2 CDH12 CDH2 CDIN1 CDK19 CDK5RAP2 CDK6 CDK8 CDKAL1 CDR2 CEACAM21 CEBPD CELF1 CENATAC CEP135 CEP170 CEP350 CEP43 CEP63 CEP85L CERS6 CERT1 CFAP20DC CFL1 CHCHD2 CHCHD3 CHD7 CHIC2 CHL1 CHN1 CHORDC1 CHST11 CHSY3 CILK1 CITED2 CLASP1 CLK1 CLK4 CLSTN2 CLTC CMTM4 CMTM6 CMTM8 CNN3 CNNM2 CNOT2 CNOT6 COBL COBLL1 COG3 COL19A1 COMMD6 COP1 COX19 COX4I1 COXFA4 CPEB4 CPM CRACD CREBRF CRK CROCC CRYBG3 CSGALNACT1 CSGALNACT2 CSMD1 CSMD3 CSNK1A1 CSNK1G3 CSPP1 CSRNP3 CST3 CSTPP1 CTIF CTNNA2 CTNNAL1 CTNNB1 CUL1 CUL4A CWF19L2 CYLD CYP11A1 CYP19A1 CYP39A1 CYRIA CYRIB CYTH3 DAAM1 DACH2 DAG1 DAP3 DARS1 DCAF10 DCAF5 DCAF6 DCAF7 DCBLD2 DCLK1 DCP1A DCUN1D1 DDIT4 DENND2B DERA DGLUCY DHCR24 DHFR DHRSX DHX40 DIAPH2 DIAPH3 DISC1 DLG5 DMGDH DMXL2 DNAAF9 DNAJA1 DNAJB1 DNAJB6 DNAJC1 DOCK10 DOCK8 DOK5 DOP1A DPP10 DPYSL3 DST DUSP16 DYNC2I1 DYNLL1 DYRK1A E2F3 EBPL EDEM3 EDF1 EEF1D EEF2 EFL1 EFR3A EGFR EGLN1 EID1 EIF3L EIF4E EIF4G1 EIF4G3 ELAVL1 ELOVL5 ELP1 EML4 ENAH ENO1 EP300 EPB41L2 EPDR1 EPHX1 EPS8 ERBB4 ERBIN ERC1 ERN1 ETNK1 ETV6 EVI5 EXOC2 EXOC4 EXOC5 EXOC6 EXT1 EYA4 EZH2 FAM117B FAM135A FAM13B FAM168A FAM169A FAM193B FAM20B FAM3C FAM78A FAM91A1 FANK1 FBXL17 FBXL20 FBXO30 FBXO32 FBXO34 FBXO38 FBXO42 FBXW11 FBXW7 FCHO2 FDFT1 FDPS FDX1 FER FGD4 FHIP2A FHIT FHOD3 FIGN FKBP4 FKBP9 FLNB FLOT1 FLRT2 FMR1 FN1 FOXL2 FOXO1 FOXP1 FOXP2 FRMD4B FRMD5 FRMD6 FRYL FSCN1 FSHR FST FSTL1 FTL FXR1 FYRD1 FZD3 GABPA GABPB1 GALNT2 GAPDH GARRE1 GASK1B GBE1 GCLC GFM2 GJA1 GLDN GLS GNAI1 GNAQ GNAS GNB1 GNG12 GNPTAB GOLM2 GPATCH2 GPBP1 GPC6 GPHRB GPR137C GPR75-ASB3 GPX3 GPX4 GRAMD1B GRB14 GREB1L GRID2 GRIK2 GRIP1 GRSF1 GSK3B GSPT1 GSR GSTA1 GSTA4 GSTCD GSTP1 GTF2I GTF3C3 GXYLT1 H3-3B HACD3 HACE1 HDAC2 HDAC8 HDHD3 HECW2 HEG1 HELZ HERC2 HERC4 HIBCH HIF1A HIPK1 HIPK2 HMBOX1 HMCN1 HMGA2 HMGCR HMGCS1 HNRNPH1 HNRNPK HNRNPLL HP1BP3 HS3ST1 HS3ST3A1 HS6ST1 HSD17B1 HSD17B12 HSD17B4 HSD3B2 HSP90AA1 HSP90AB1 HSPA1A HSPA1B HSPA4 HSPA8 HSPB1 HSPD1 HSPE1-MOB4 HSPG2 HSPH1 HTRA1 HUWE1 HYCC2 IARS1 ICE1 ID3 IDH1 IGF1R IGF2BP2 IGF2R IGFBP2 IGFBP7 IGSF11 IL17RA IL6ST ILRUN INHBB INO80D INSR INTS6 INTS8 INTS9 IQCB1 IRF2 IRF2BP2 IRS1 ITGA2 ITGA6 ITGAV ITGB1 ITGB5 ITPR1 ITPR2 ITSN2 IVNS1ABP IWS1 JADE1 JADE3 JAKMIP2 JAM3 KANK1 KANSL1 KCNK6 KCNQ1 KCNT2 KCTD1 KDM2A KDM3A KDM4C KDM5A KDM7A KHDRBS1 KIAA1549 KIAA1958 KIDINS220 KIF13A KIF21A KIF5B KLHL24 KLHL3 KLHL4 KMT2C KPNA3 KPNA5 KRABD5 KSR1 KTN1 KYAT1 L3MBTL4 LAMA1 LAMC1 LAMP2 LAPTM4A LARP4 LARS1 LCMT1 LCOR LDAH LDHB LDLR LEMD3 LENG8 LEPR LEPROTL1 LGR4 LHFPL2 LIFR LIMD1 LIMS1 LINGO1 LINGO2 LMAN1 LMBR1L LMTK2 LPIN2 LPL LPP LRCH2 LRP4 LRP5 LRP6 LRRC1 LRRC37A3 LRRFIP1 LRRFIP2 LSM14A LTN1 LY6E LYRM4 MACROH2A1 MAF MAGI1 MAGI3 MAML2 MAN1A1 MAN1A2 MAN2A1 MAP1B MAP2K4 MAP3K15 MAP3K20 MAP3K4 MAP3K5 MAP3K7 MAP4K3 MAP7 MAPK8 MARCHF3 MARCHF5 MARCHF6 MARCHF7 MARCHF8 MARCKS MARCKSL1 MARK1 MATCAP2 MAZ MBNL2 MBOAT2 MBOAT7 MCPH1 MCU MDK MDM2 ME2 MECOM MED13 MEGF9 METAP2 MEX3B MFAP3L MFHAS1 MFSD11 MGAT5 MGST1 MIB1 MICU1 MIMS1 MOB1B MORC4 MPDZ MPHOSPH6 MPZL1 MRAS MRPS6 MRTFA MRTFB MSMO1 MSRA MT-ATP6 MT-CO1 MT-CO2 MT-CO3 MT-CYB MT-ND1 MT-ND2 MT-ND3 MT-ND4 MT-ND4L MT-ND5 MTARC2 MTCL1 MTHFD2L MTMR2 MTURN MTX2 MYH9 MYL12A MYL6 MYL9 MYO5B MYO6 MYO9A N4BP2 N4BP2L2 NAA16 NAA30 NAA50 NAIP NAV2 NBAS NBEAL1 NBPF1 NCOA2 NDFIP1 NDP NDRG1 NDUFS1 NEK7 NELL2 NETO2 NF1 NFAT5 NFE2L1 NIPBL NLK NME3 NOD1 NOP58 NPAS2 NPEPPS NPNT NPR3 NPTN NR5A1 NR5A2 NR6A1 NREP NRIP1 NSD2 NSF NSL1 NT5DC1 NTN4 NUCB1 NUCKS1 NUDC NUDT4 NUFIP2 NUP210 NXPE3 OCA2 OCIAD1 OLA1 OOEP OPA1 OPHN1 OSBPL1A OSBPL8 OSGIN2 OXSR1 P3H2 P4HA1 P4HB PABIR3 PACS1 PAFAH1B2 PAK2 PAM PANK3 PAPOLA PARD3B PARG PARM1 PARP11 PARP4 PARP8 PAWR PBX1 PCBP1 PCBP2 PCID2 PCLO PCMTD1 PCNX1 PDE4DIP PDE7B PDGFC PDIA6 PDK1 PDLIM5 PDPK1 PDPR PDS5B PEBP1 PFN1 PGK1 PGM1 PGM5 PHC2 PHEX PHF10 PHF20L1 PHF21A PHF8 PHKA2 PHLPP1 PICALM PIGN PIK3C3 PIK3CA PIK3R1 PIKFYVE PIP4K2A PKIA PKM PKNOX1 PLAAT3 PLAGL1 PLCB1 PLCB4 PLCG2 PLCL1 PLEKHA1 PLEKHA2 PLEKHA5 PLEKHA7 PLEKHA8 PLEKHH1 PLEKHM3 PLOD2 PLXDC2 PLXNC1 PNISR POM121C PPA2 PPARG PPFIA1 PPHLN1 PPM1B PPM1H PPM1K PPP1R12B PPP1R13L PPP2R2A PPP2R5E PPP3CA PPP4R2 PPP4R4 PPP6R3 PRDX1 PRDX6 PRELID2 PRICKLE1 PRIM2 PRKACB PRKAR1A PRKCA PRKCI PRKCQ PRKD1 PRLR PRR14L PRRC2C PSAP PSD3 PSG8 PSMD14 PSME4 PTAR1 PTBP3 PTGES3 PTMS PTPN12 PTPN9 PTPRG PTPRK PTTG1IP PWWP2A PXK QKI QTMAN R3HDM1 RAB11FIP3 RAB14 RAB18 RAB27A RAB31 RAB3GAP1 RAC1 RAD18 RAD21 RAF1 RALGAPA2 RALGPS2 RANGAP1 RAP1GDS1 RAPGEF1 RAPGEF2 RAPGEF4 RARS1 RASA2 RASAL2 RASGEF1B RASSF8 RB1 RBAK-RBAKDN RBBP6 RBIS RBP1 RBPJ RC3H1 RCC2 RCHY1 RDX RELCH REPS2 RESF1 REXO5 RFX3 RFX7 RGN RGS7 RHBDD1 RHOBTB3 RICTOR RIF1 RIGI RIMS2 RIMS4 RIOK3 RLF RMDN2 RMND5A RNF10 RNF144A RNF145 RNF24 RO60 ROR1 RPGR RPN2 RSF1 RTN4 RUNX1 RUNX2 RYBP RYK S100A10 S100A11 S100A13 S100A16 S100A6 SAMD3 SAMD5 SAMD8 SAMTOR SAT1 SAT2 SCAF11 SCAF4 SCAI SCARB1 SCARB2 SCD SCD5 SCN9A SDHC SEC61B SELENOF SELENOO SELENOP SEM1 SEMA3A SEMA3C SEMA6D SEPTIN10 SEPTIN11 SEPTIN7 SERF2 SERPINE2 SERPINH1 SESN1 SESN3 SETD2 SFXN5 SGCD SGK3 SGMS1 SGPL1 SH2D4A SHOC2 SIK3 SIMC1 SIPA1L1 SKIC3 SLAIN2 SLC10A7 SLC12A2 SLC1A3 SLC1A4 SLC22A23 SLC25A26 SLC25A3 SLC25A6 SLC26A2 SLC26A3 SLC35D1 SLC38A2 SLC39A10 SLC39A11 SLC40A1 SLC46A3 SLMAP SLX4IP SMAD2 SMAD3 SMAD9 SMAP1 SMARCA1 SMARCA2 SMARCAD1 SMG1 SMS SNAP23 SNCA SNX1 SNX13 SNX18 SNX3 SNX9 SOAT1 SOBP SOCS5 SOD1 SORBS1 SORBS2 SOX4 SOX5 SP140L SPARC SPART SPATS2 SPATS2L SPHKAP SPOPL SPRED1 SQLE SREBF2 SRP9 SRPK1 SRPX SRSF6 SS18 ST13 ST3GAL6 ST6GAL2 ST7 ST8SIA1 STAM2 STEAP1B STIP1 STK11 STK17B STK38 STK38L STK4 STPG2 STRN STXBP5 SUB1 SUCO SUGT1 SUPT20H SUPT3H SUSD1 SUZ12 SYNE2 SYNJ2 SYNPO TAB2 TAB3 TAF7 TAFA2 TAFA5 TAGLN TANC1 TANK TAOK3 TAPT1 TASOR TASOR2 TASP1 TAX1BP1 TBC1D1 TBC1D19 TBC1D23 TBC1D32 TBC1D4 TBCA TBCK TCAF1 TCEAL9 TCF20 TCP1 TEAD1 TENM3 TENT4B TES TET2 TFG TFPI TGFBR3 THBS1 THSD7A TIAM2 TIMP1 TJP1 TLE5 TM7SF2 TMA7 TMBIM6 TMED8 TMEM106B TMEM108 TMEM120B TMEM123 TMEM135 TMEM144 TMEM150C TMEM200A TMEM229B TMEM245 TMEM248 TMEM260 TMEM45A TMEM59 TMEM65 TMEM87B TMSB10 TMSB4X TNIP1 TNKS TNPO1 TOM1L2 TOP1 TOP2B TOP6BL TOR1AIP2 TPI1 TPST1 TPTEP2-CSNK1E TRA2A TRAK2 TRAM2 TRIM24 TRIM26 TRIM56 TRIP11 TRIR TRPC1 TRPM7 TRUB1 TSC22D1 TSHZ1 TSHZ2 TSLIG1 TSPAN12 TSPAN3 TTBK2 TTC27 TTC39C TUBA1B TUBB TULP4 TUT7 TXN2 TXNRD1 UBA3 UBA52 UBA6 UBB UBE2B UBE2E1 UBE2E2 UBE2G2 UBE2H UBE2Z UBE3A UBE4A UBN2 UBQLN1 UBR5 UBXN8 UGCG UGGT2 ULK4 UQCC5 UQCRC2 URB1 USP15 USP32 USP33 USP39 USP47 USP6NL USP8 USPL1 UTP23 VAPA VCAN VCL VCP VDAC2 VEGFA VIM VMP1 VPS13A VPS35 VPS41 VPS50 VPS54 VPS8 VRK1 VWC2 WAC WASHC1 WDFY2 WDR11 WDR26 WDR44 WDR6 WDR7 WDR82 WHRN WIPI2 WLS WNK3 WWC2 WWOX XKR6 XPO1 XPO5 XPR1 XRN2 XYLT1 YAF2 YAP1 YEATS2 YPEL2 YTHDC2 YTHDF2 YWHAG YY1 ZBTB1 ZBTB20 ZBTB38 ZBTB4 ZBTB40 ZBTB44 ZC3H12C ZC3H13 ZC3H7B ZDHHC21 ZFAND3 ZFC3H1 ZFP36L2 ZMIZ1 ZMYM4 ZNF100 ZNF117 ZNF148 ZNF292 ZNF358 ZNF431 ZNF451 ZNF596 ZNF608 ZNF638 ZNF654 ZNF706 ZNF761 ZNF800 ZNF862 ZNF875 ZNF90 ZNG1E ZRANB1
Column: ACEL-25-e70288-s001.xlsx-Young_vs_Prepub_up_DEG-GC_ACOXL

Paper: PMC12740089 (part 1 of 10)
